Paper: PMC3954988
Source: Rummagene, which extracts columns of genes from supplementary tables. Genes are given as human symbols even where the study used another organism, and not in the table's order.

Column: v1.xml-Table_3-NLR_signaling_pathway
Genes (29): BIRC2, BIRC3, CARD8, CASP1, CASP5, CASP8, CCL11, CCL2, CCL7, CXCL1, CXCL2, CXCL8, ERBIN, IKBKB, IL1B, IL6, MAPK10, MAPK11, MAPK14, MEFV, NAIP, NFKB1, NFKBIA, NLRC4, NLRP3, NOD2, TNF, TNFAIP3, XIAP

Column: v1.xml-Table_3-IL1R_pathway
Genes (31): CASP8, CCL3, CCL4, CD14, CXCL8, FOS, IFNAR1, IKBKB, IL1B, IL6, IRAK4, LY96, MAP2K6, MAPK10, MAPK14, NFKB1, NFKBIA, PIK3CA, PIK3CD, PIK3CG, PIK3R5, RAC1, STAT1, TBK1, TLR1, TLR2, TLR4, TLR5, TLR6, TLR8, TNF

Column: v1.xml-Table_3-NTHI_pathway
Genes (13): IL1A, IL1B, IL1R1, IL1RAP, IL1RN, IL6, IRAK2, IRAK3, MAP2K6, MAPK14, NFKB1, NFKBIA, TNF

Column: v1.xml-Table_3-TLR9_cascade
Genes (10): IRAK3, IRAK4, LY96, TLR1, TLR10, TLR2, TLR4, TLR5, TLR6, TLR8

Column: v1.xml-Table_3-Unnamed_8
Genes (11): CREBBP, CXCL8, IKBKB, IL1B, MAP2K6, MAPK14, NFKB1, NFKBIA, SMAD3, TLR2, TNF

Column: v1.xml-Table_3-Unnamed_10
Genes (10): IRAK3, IRAK4, LY96, TBK1, TLR1, TLR2, TLR4, TLR5, TLR6, TLR8

Column: v1.xml-Table_3-Unnamed_12
Genes (11): IRAK3, IRAK4, LY96, PIK3C3, TLR1, TLR10, TLR2, TLR4, TLR5, TLR6, TLR8

Column: v1.xml-Table_3-Unnamed_14
Genes (14): CD14, EIF2AK2, FOS, IKBKB, LY96, MAP2K6, MAPK14, NFKB1, NFKBIA, PGLYRP1, TLR10, TLR2, TLR4, TLR6
